Source: Rummagene, which extracts columns of genes from supplementary tables. Genes are given as human symbols even where the study used another organism, and not in the table's order.

Genes (6): PEX1, PEX19, PRPS2, PEX6, GALE, PEX5
Column: pr401209w_si_005.xlsx-Sheet1-Unnamed_3
Caption: pr401209w_si_005.xlsx

Paper: PMC4052807
